Paper: PMC4851270
Gene lists read by software from the paper's tables and supplementary files (Rummagene). Names were converted to human gene symbols, whatever the organism studied; row order is not kept.

Column: pyv135.nxml--Gene
Caption: in a public dbSNP database (http://www.ncbi.nlm.nih.gov/SNP/). Overall descriptions of each polymorphism are shown in **Table 1**  Description of the Genetic Variants Included in the StudyHTR1ACOMTNR3C1NR3C2BDNFIDOFKBP5IL28B
Genes (8): BDNF COMT FKBP5 HTR1A IDO1 IFNL3 NR3C1 NR3C2
